Paper: PMC9776204
Gene lists read by software from the paper's tables and supplementary files (Rummagene). Names were converted to human gene symbols, whatever the organism studied; row order is not kept.

Column: cancers-14-06158.nxml--Unnamed_0
Genes (6): ATM, BARD1, BRIP1, CHEK2, PALB2, RAD51C
